Source: Rummagene, which extracts columns of genes from supplementary tables. Genes are given as human symbols even where the study used another organism, and not in the table's order.

Genes (11): ABL1, ATOX1, C2, COLEC12, CSTA, CTSC, CTSZ, DAD1, HNRNPF, IFRD1, SCML4
Column: jcav15p1940.nxml-Table_1-Exposure

Paper: PMC10905403
